Paper: PMC6637644
Source: Rummagene, which extracts columns of genes from supplementary tables. Genes are given as human symbols even where the study used another organism, and not in the table's order.

Column: 12014_2019_9249_MOESM1_ESM.docx-0-Table_S1_Significant_regulated_proteins_in_KG1a_after_co-culture_with_HS5_Z-score_1_960σ_6
Caption: Overall, 5526 proteins were identified in both KG**1**  Additional file 1. Functional annotations of dysregulated proteins in either KG1a or HS5 after co-cultured. Some verification assays for CKAP4 and CD44 in CD34+ primary cells. And the lists of significant regulated proteins in either KG1a or HS5 after co-culture
Genes (102): AHNAK ANXA4 BAG2 BASP1 C12orf57 CAVIN2 CBX5 CD109 CD44 CD59 CD81 CD82 CD99 CD99L2 CKAP4 COL6A1 CTNNB1 CTSB CTSW CYP51A1 ESYT2 FADS2 FBL FDFT1 FKBP11 GBP1 GBP4 GBP5 GMFG GNAI3 GNG7 GTF3C1 GTF3C3 H3C1 H4C1 HEATR3 HSPA1A HSPA5 INPP4B ITM2A KRR1 LLPH LMBRD1 LMNA LYN MBOAT7 MRFAP1 MTMR3 MYH10 MYO18A MYO1G NAMPT NCAM1 NCEH1 NDRG1 NECTIN2 NOLC1 NOP56 NOP58 NRGN P4HA2 PAG1 PARVG PCLAF PLCB3 PLOD2 PLOD3 PLS3 POGLUT2 PTPN1 RASGRP2 RASSF2 RELB S100A10 S100A13 S100A4 S100A6 SEC24D SERPINB2 SLC1A5 SMARCA2 SMIM24 SNAP23 SPN SQOR STEAP3 SYK TBC1D10C TBL3 TFPI2 THOC6 TPM1 TUBA4A UAP1 UBL5 UCHL1 UNC13D UNCX VAMP8 VDAC1 VDAC2 YES1

Column: 12014_2019_9249_MOESM1_ESM.docx-1-Gene_names
Genes (8): AHNAK CKAP4 LMNA MYH10 S100A6 SERPINB2 TFPI2 TPM1

Column: 12014_2019_9249_MOESM1_ESM.docx-2-Gene_names
Genes (10): CD109 CD81 FADS2 H3C1 H4C1 ITM2A LYN PAG1 PCLAF STEAP3

Column: 12014_2019_9249_MOESM1_ESM.docx-3-Gene_names
Genes (292): AAK1 AASDHPPT ABCF2 ABHD11 ACAT2 ACBD3 ACOX1 ACTR1B ADD1 ADD3 ADI1 AHNAK AK5 AKR1A1 AKR1C1 ALDH1A3 ALDH5A1 ALDH7A1 AMPH ANXA11 ANXA5 APPL2 ARHGDIB ARMC6 ARRB1 ASAP1 ASH2L ASS1 BASP1 BAX BCAP31 BLMH BLVRA BLVRB BMS1 BRD3 CA2 CALD1 CAMK2D CAPG CASP4 CAST CAV1 CAVIN1 CAVIN3 CBS CCDC50 CCN1 CD99 CDC42EP4 CDK6 CEBPB CEP170 CFL2 CKB CLDN11 CLIP2 CMAS CNN3 CORO1A COX5B CPNE3 CPSF7 CPT1A CRIP2 CSRP2 CTCF CTTN DBN1 DCD DCTPP1 DDAH1 DDB2 DDX21 DDX54 DERL2 DIAPH1 DNAJA1 DNAJC1 DPP3 DPP7 DPYSL3 DSP DST DYNLRB1 EGFR EHD2 EML2 ENO2 EPS15 EPS8 EPS8L2 ERLIN2 ERO1B ETHE1 EVL FABP5 FAM114A1 FBLIM1 FBLN1 FERMT3 FHOD1 FKBP5 FMNL1 FMNL2 FOSL1 FSD1 FYCO1 GCAT GCLC GLRX GMDS GMFG GNG12 GNPDA2 GOLGB1 GOSR2 GPHN GREM1 H1-10 H1-5 HCLS1 HDLBP HEBP1 HEBP2 HELZ2 HERC4 HIBADH HK2 HLA-A HLA-B HLA-C HLA-G HMGA1 HS1BP3 HSBP1 HSD17B10 HSPH1 HTATSF1 IFT27 IGF2BP2 IL1B ILF3 INA IQGAP3 IRF2BP2 ITGA2 ITGAL JUN KANK2 KPNA2 KRT1 LCP1 LGALS3 LIMD1 LMNA LMNB1 LMO7 LPP LRP1 LRPPRC LRRC8C LRRFIP1 LSP1 LZTFL1 MAGED2 MAGT1 MAP1B MAP3K20 MAP4 MEAK7 MME MMP1 MRTO4 MTA2 MTHFD1 MVP MYH10 MYL6 MYL9 MYO1C MYO1E MYO5A NCAM1 NEDD8 NES NFIX NHERF1 NIBAN1 NMD3 NMT2 NT5E NUMB PACSIN3 PAIP2 PAPSS2 PCK2 PDLIM1 PFKM PFN2 PGM3 PKN2 PLAT PLCB3 PLEC PLIN3 PNP POLR1C PPFIBP1 PRDX1 PRDX4 PRKCA PRRX1 PSMG2 PTDSS1 PTPRC PWP2 QSOX1 RAB23 RAB3B RABGAP1 RAC2 RALGPS2 RASA1 RBMS1 RCC2 RCN1 RNASEH2B RNF114 RPL38 RPS27L RRAS RRAS2 S100A10 SAMSN1 SARM1 SCAMP3 SCRN1 SEC24D SEPTIN10 SERPINB1 SERPINB2 SERPINB7 SH3PXD2B SIRAL1 SLC25A5 SLC25A6 SLC3A2 SLC4A7 SNX9 SORBS3 SP100 SPATS2 SRGAP2 STAT2 STAT3 STOM SYNE1 SYNE2 SYNJ2 TAX1BP3 TBC1D23 TBL3 TFRC TGFB1I1 TIMP1 TM9SF2 TMEM263 TMEM65 TMX1 TNFAIP3 TNFRSF10B TPM2 TPP2 TPT1 TRMT10C TXNL1 TYMP UBA7 UBR7 UBXN4 USP11 VAT1 VDAC2 VIM WIPI2 WLS XIAP YAP1 YME1L1 ZFP36L2 ZNF326

Column: 12014_2019_9249_MOESM1_ESM.docx-4-Gene_names
Genes (11): ARHGDIB CDK6 CORO1A EVL FERMT3 GMFG ITGAL LCP1 LSP1 NCAM1 SAMSN1

Column: 12014_2019_9249_MOESM1_ESM.docx-5-Gene_names
Genes (7): CRIP2 DCD INA KRT1 PLAT QSOX1 SERPINB7

Column: 12014_2019_Article_9249.nxml--FDR
Caption: and down-regulated proteins were retrieved from KEGG (FDR p-value < 0.05) (Fig. 6d, Table **2**)  Regulated proteins of HS5 after co-culture with KG1a in over-represented KEGG pathways: tight junction and glycolysis/gluconeogenesis3.95E−2HK2AKR1A1ENO2PCK2ALDH1A3
Genes (5): AKR1A1 ALDH1A3 ENO2 HK2 PCK2
